Paper: PMC11337850
Source: Rummagene, which extracts columns of genes from supplementary tables. Genes are given as human symbols even where the study used another organism, and not in the table's order.

Column: 13046_2024_3161_MOESM1_ESM.docx-0-Gene
Genes (17): ABCC2 ABCC3 AKR1C1 AKR1C3 ALDH3A1 FOSB GAPDH IGFBP5 LBH PAPPA PREX1 PTGER4 RARB TMT1A TNFAIP2 TP53 ZBED6
